Source: Rummagene, which extracts columns of genes from supplementary tables. Genes are given as human symbols even where the study used another organism, and not in the table's order.

Genes (10): HTR1D HTR1F HTR1E HTR4 HTR2A HTR3A HTR2B HTR1B HTR1A HTR7
Column: v1.xml-Table_1-Receptor

Paper: PMC13726167
